Gene lists read by software from the paper's tables and supplementary files (Rummagene). Names were converted to human gene symbols, whatever the organism studied; row order is not kept.

Genes (9): HAS3 LDHA HAS1 HYAL2 HYAL1 HMMR HAS2 PDK1 CD44
Column: BPH-176-4474-s002.docx-0-Gene
Caption: cells (Bonnet et al., 2007; Michelakis, Webster, & Mackey, 2008). As cell culture (Table **S3**)  Table S1 RT‐PCR primer sequences Table S2 Calculation of synergism in 2D culture Table S3 in vitro studies on DCA Table S4 in vivo studies on DCA Table S5 in vitro studies on 4‐MU Table S6 in vivo studies on 4‐MU  Click here for additional data file

Paper: PMC6932941
